Paper: PMC13728799
Gene lists read by software from the paper's tables and supplementary files (Rummagene). Names were converted to human gene symbols, whatever the organism studied; row order is not kept.

Column: bcd-26-0028_supplementary_table_2_suppst2.xlsx-Sheet1-Supplementary_Table_2_PPP1R2-BioID2_Log2_fold_enrichment_versus_empty_vector_in_RPMI_8226_and_XG7_MM_cell_lines
Genes (2390): AAK1, AARS1, AARSD1, AASDHPPT, ABCC1, ABCD3, ABCE1, ABCF1, ABCF2, ABCF3, ABHD14B, ABI1, ABRAXAS2, ACAA2, ACACA, ACACB, ACADM, ACAT1, ACBD3, ACIN1, ACLY, ACO2, ACOT7, ACOT9, ACP1, ACSL3, ACTA1, ACTB, ACTL6A, ACTN1, ACTN4, ACTR2, ACTR3, ADAR, ADD1, ADD2, ADD3, ADISSP, ADNP, ADSS2, AFDN, AFF4, AFG2A, AFG3L2, AFTPH, AGFG1, AGK, AGO2, AGPAT5, AGTPBP1, AGXT2, AHCY, AHCYL1, AHCYL2, AHNAK, AHSA1, AIF1L, AIFM1, AIMP1, AIP, AK2, AKAP1, AKAP11, AKAP8, AKAP8L, AKAP9, AKR1A1, AKR1B1, ALB, ALDH18A1, ALDH9A1, ALDOA, ALDOC, ALKBH5, ALYREF, AMDHD2, AMPD1, AMPD2, AMPH, ANKFY1, ANKHD1, ANKRD17, ANKRD28, ANKRD44, ANKS1A, ANKZF1, ANP32A, ANP32B, ANP32E, ANXA11, ANXA2, ANXA5, ANXA6, ANXA7, AP1B1, AP1G1, AP1S2, AP2A1, AP2B1, AP2M1, AP2S1, AP3B1, AP3D1, AP3M1, AP3S1, AP3S2, APBB1, APEX1, API5, APOBEC3C, APOBEC3D, APOOL, AQR, ARCN1, ARF3, ARF4, ARF6, ARFGAP1, ARFGAP2, ARFGAP3, ARFGEF2, ARFIP1, ARFIP2, ARGLU1, ARHGAP1, ARHGAP10, ARHGAP27, ARHGAP30, ARHGAP35, ARHGAP4, ARHGAP45, ARHGDIA, ARHGDIB, ARHGEF1, ARHGEF10L, ARHGEF12, ARHGEF2, ARHGEF7, ARID1A, ARID3A, ARID3B, ARID4A, ARK2N, ARL1, ARL2, ARL3, ARMC8, ARPC1A, ARPC1B, ARPC2, ARPC3, ARPC4, ARPC5, ARPP19, ASAP1, ASCC2, ASCC3, ASDURF, ASF1A, ASF1B, ASH2L, ASNS, ASPSCR1, ASS1, ATAD3A, ATAD3B, ATE1, ATG2B, ATG3, ATIC, ATP13A1, ATP1A1, ATP1B3, ATP2A2, ATP5F1A, ATP5F1B, ATP5F1C, ATP5F1D, ATP5IF1, ATP5MC1, ATP5ME, ATP5MG, ATP5PD, ATP5PO, ATP6V1A, ATP6V1B2, ATP7A, ATXN2, ATXN2L, ATXN3, AVEN, AVL9, B2M, BABAM1, BABAM2, BACH1, BAG1, BAG2, BCAP31, BCAS2, BCAS3, BCCIP, BCLAF1, BCR, BECN1, BICD2, BIRC6, BLNK, BLOC1S1, BLVRA, BOD1L1, BOLA2, BOP1, BRCA1, BRCC3, BRD4, BRD9, BRK1, BRMS1, BSDC1, BSG, BTAF1, BTF3, BTF3L4, BUB3, BUD13, BUD23, BUD31, BYSL, BZW1, BZW2, C19orf53, C1D, C1QBP, C1orf35, C1orf52, C2CD5, C9orf78, CACTIN, CACYBP, CAD, CALM3, CALR, CALU, CAMK2D, CAMSAP1, CAMSAP2, CAND1, CANX, CAP1, CAPN2, CAPRIN1, CAPZA1, CAPZA2, CAPZB, CARD11, CARM1, CARMIL1, CARS1, CASC3, CASP10, CASP3, CASP6, CASP7, CASP8, CAST, CBFB, CBL, CBR1, CBX1, CBX3, CBX4, CBX5, CBX8, CC2D1A, CCAR1, CCAR2, CCDC12, CCDC124, CCDC25, CCDC43, CCDC47, CCDC50, CCDC6, CCDC85B, CCDC85C, CCDC93, CCDC97, CCNB1, CCNH, CCNK, CCNL1, CCNL2, CCNT1, CCT2, CCT3, CCT4, CCT5, CCT6A, CCT7, CCT8, CCZ1B, CD2AP, CD2BP2, CD44, CD59, CDC16, CDC23, CDC27, CDC37, CDC42, CDC42BPB, CDC5L, CDC73, CDCA2, CDK1, CDK11A, CDK12, CDK2, CDK5, CDK7, CDK9, CDKN1B, CDKN2AIP, CDV3, CDYL, CEBPZ, CELF1, CELF2, CEP170, CEP55, CFAP20, CFDP1, CFL1, CGAS, CGN, CHAMP1, CHD1L, CHD2, CHD4, CHD8, CHEK2, CHERP, CHLSN, CHMP2B, CHMP4B, CHMP5, CHORDC1, CIAO2A, CIAPIN1, CISD1, CKAP5, CLASP1, CLASP2, CLEC16A, CLIC1, CLINT1, CLMN, CLNS1A, CLP1, CLPTM1L, CLTC, CMPK1, CMTR1, CNDP2, CNN2, CNOT1, CNOT10, CNOT12, CNOT2, CNOT3, CNOT6L, CNOT7, CNOT8, CNOT9, CNP, CNST, COBL, COPA, COPB1, COPB2, COPE, COPG1, COPG2, COPS2, COPS3, COPS4, COPS5, COPS6, COPS7A, COPS7B, COPS8, COPS9, COPZ1, COPZ2, COQ8A, CORO1A, CORO1C, CORO7, COX4I1, COX5A, COX5B, COX6A1, COXFA4, CPNE3, CPSF1, CPSF2, CPSF3, CPSF4, CPSF6, CPSF7, CPT1A, CREB1, CRKL, CRNKL1, CROCC, CRYBG3, CS, CSDE1, CSE1L, CSK, CSNK1A1, CSNK2A1, CSNK2A2, CSNK2B, CSRP1, CSTB, CSTF2, CSTF2T, CSTF3, CTAG1A, CTBP1, CTDP1, CTNNBL1, CTPS1, CTR9, CTSB, CTTN, CUL1, CUL2, CUL3, CUL4B, CWC15, CWC22, CWC25, CWC27, CWF19L1, CWF19L2, CXXC1, CYB5R4, CYBA, CYCS, CYFIP1, CYFIP2, CYLD, CYRIB, CYTH1, CZIB, DAP, DARS1, DAZAP1, DBN1, DBNL, DBR1, DCAF8, DCD, DCP1A, DCP2, DCXR, DDB1, DDHD1, DDOST, DDRGK1, DDX1, DDX17, DDX18, DDX19B, DDX21, DDX23, DDX24, DDX31, DDX39A, DDX3X, DDX41, DDX42, DDX46, DDX5, DDX6, DECR1, DEK, DENND4A, DENND4C, DEPTOR, DFFA, DGCR8, DHCR7, DHX15, DHX16, DHX29, DHX35, DHX36, DHX38, DHX9, DIAPH1, DICER1, DIDO1, DIMT1, DIP2B, DIS3, DIS3L, DKC1, DLD, DLG1, DNAAF10, DNAJA1, DNAJA2, DNAJA3, DNAJB1, DNAJB11, DNAJB6, DNAJC1, DNAJC11, DNAJC13, DNAJC17, DNAJC2, DNAJC8, DNAJC9, DNM1L, DNM2, DNMBP, DNMT1, DOCK8, DOK1, DOK2, DOP1B, DPM1, DPP3, DPY30, DPYSL2, DPYSL3, DRG1, DRG2, DSC1, DSP, DSTN, DUSP12, DUSP23, DUT, DVL1, DVL2, DVL3, DYNC1H1, DYNC1I2, DYNLL1, DYNLL2, DYNLT1, EAPP, ECH1, ECHDC1, ECI1, ECPAS, EDC3, EDC4, EDF1, EEF1A1, EEF1B2, EEF1D, EEF1G, EEF2, EEF2K, EFHD2, EFL1, EFTUD2, EGLN1, EHBP1, EHD1, EHMT1, EHMT2, EIF1AD, EIF1AX, EIF2A, EIF2B3, EIF2B4, EIF2S1, EIF2S2, EIF2S3, EIF3A, EIF3B, EIF3C, EIF3D, EIF3E, EIF3F, EIF3G, EIF3H, EIF3I, EIF3J, EIF3K, EIF3L, EIF3M, EIF4A1, EIF4A2, EIF4A3, EIF4B, EIF4E, EIF4E2, EIF4ENIF1, EIF4G1, EIF4G2, EIF4G3, EIF4H, EIF5, EIF5A, EIF5B, EIF6, ELAC2, ELAVL1, ELL, ELOA, ELOB, ELOC, ELP1, ELP2, ELP4, ELP5, ELP6, EMC1, EMC7, EMD, EMG1, EML4, ENO1, ENO3, ENSA, EPB41, EPB41L1, EPB41L2, EPB41L3, EPG5, EPRS1, EPS15, EPS15L1, EPS8L2, ERBIN, ERC1, ERCC2, ERCC4, ERCC5, ERCC6L, ERH, ERN1, ERO1A, ERP29, ERP44, ESYT1, ESYT2, ETF1, ETFA, ETFB, ETV3, EVL, EWSR1, EXOC1, EXOSC1, EXOSC10, EXOSC2, EXOSC4, EXOSC5, EXOSC6, EXOSC7, EXOSC8, EXOSC9, EZR, FABP5, FADS2, FAF2, FAHD2A, FAM107B, FAM114A2, FAM120A, FAM169A, FAM50A, FAM91A1, FANCI, FARSA, FARSB, FASN, FASTKD1, FASTKD5, FAU, FBL, FBLL1, FCHSD2, FDPS, FEN1, FERMT1, FH, FHL1, FHOD1, FIGNL1, FIP1L1, FKBP11, FKBP4, FLAD1, FLG2, FLNA, FLYWCH2, FMNL1, FMR1, FN1, FNBP1, FNBP4, FOXJ3, FOXK1, FOXK2, FRG1, FTO, FTSJ3, FUBP1, FUBP3, FUS, FXR1, FXR2, G3BP1, G3BP2, G6PD, GAB1, GABARAPL2, GABPA, GAK, GANAB, GAPDH, GAPVD1, GARS1, GART, GAS7, GATAD2A, GATAD2B, GBE1, GCLC, GCLM, GCN1, GDI2, GEMIN4, GEMIN5, GET3, GFPT1, GGA1, GGA2, GGA3, GID8, GIGYF2, GINS3, GINS4, GIT1, GJD3, GLO1, GLOD4, GLUD1, GMDS, GMEB1, GMEB2, GMFG, GMPS, GNA13, GNAI2, GNAS, GNB4, GNE, GNL1, GNL3, GNL3L, GNPAT, GNPDA1, GOLGA5, GOLPH3, GOPC, GPALPP1, GPATCH1, GPATCH11, GPATCH4, GPATCH8, GPI, GPKOW, GPN1, GPRIN1, GPS1, GRB2, GRK2, GRK6, GRWD1, GSK3A, GSK3B, GSPT1, GSTK1, GTF2A2, GTF2B, GTF2E1, GTF2E2, GTF2F1, GTF2F2, GTF2H1, GTF2H2, GTF2H4, GTF2I, GTF3C1, GTF3C3, GTF3C4, GTF3C5, GTPBP1, GTPBP4, GTSE1, GTSF1, GYG1, H1-10, H1-2, H1-3, H1-4, H1-5, H2AC20, H2AC21, H2AC25, H2AX, H2AZ2, H2BC18, H2BC21, H3-3A, H3C1, H3C15, H4C1, HACD3, HACL2, HADH, HADHA, HADHB, HARS1, HAT1, HAUS3, HAUS6, HAUS7, HAX1, HBA1, HBE1, HBS1L, HCFC1, HCFC2, HCLS1, HDAC1, HDAC2, HDAC3, HDGF, HDGFL2, HDHD5, HDLBP, HERC1, HEXIM1, HGS, HINT1, HIRIP3, HIVEP2, HLA-B, HLA-C, HLCS, HM13, HMGA1, HMGB1, HMGB2, HMGB3, HMOX2, HNRNPA0, HNRNPA1, HNRNPA2B1, HNRNPA3, HNRNPAB, HNRNPC, HNRNPCL1, HNRNPD, HNRNPF, HNRNPH1, HNRNPH2, HNRNPH3, HNRNPK, HNRNPL, HNRNPM, HNRNPR, HNRNPU, HNRNPUL1, HNRNPUL2, HP1BP3, HPRT1, HSD17B10, HSD17B4, HSDL1, HSP90AA1, HSP90AB1, HSP90B1, HSPA1B, HSPA4, HSPA5, HSPA8, HSPA9, HSPB1, HSPD1, HSPE1, HSPH1, HTATSF1, HUWE1, HYDIN, HYOU1, IARS1, IARS2, IBTK, ICAM1, IDH2, IFI16, IGBP1, IGF2BP1, IGF2BP2, IGF2BP3, IGF2R, IK, IKZF1, IKZF3, IL33R, ILF2, ILF3, ILKAP, IMMT, IMPDH2, ING1, INIP, INPP4A, INPP5D, INPPL1, INTS1, INTS10, INTS12, INTS13, INTS14, IPO7, IPO9, IQGAP1, IQGAP2, IRAK1, IRF2, IRF2BP2, IRF3, IRF4, ISG20, ISG20L2, IST1, ISY1, ITGA4, ITSN2, IVD, IWS1, JADE3, JMJD1C, JPT1, JPT2, KARS1, KAT7, KATNB1, KCNAB2, KDELR1, KDELR2, KDM1A, KDM2A, KDM3A, KDM3B, KEAP1, KHDRBS1, KHSRP, KIAA0319L, KIAA1143, KIF11, KIF13B, KIF18A, KIF1A, KIF1B, KIF21A, KIF21B, KIF23, KIF2A, KIF2C, KIF4A, KIF5B, KIFC1, KIN, KLC1, KNL1, KNOP1, KPNA1, KPNA2, KPNA4, KPNA5, KPNA6, KPNB1, L3MBTL3, LAP3, LARP1, LARP4B, LARP7, LARS1, LASP1, LAT2, LBR, LCP1, LCP2, LDHA, LDHB, LEMD3, LENG8, LEO1, LGALS1, LGALS2, LGALS3, LGMN, LIAT1, LIG3, LIMA1, LIMD1, LIN54, LIN9, LMAN1, LMNA, LMNB1, LMNB2, LMTK2, LNPEP, LOC102724560, LONP1, LPP, LPXN, LRBA, LRCH3, LRIF1, LRPPRC, LRRC40, LRRC47, LRRC59, LRRFIP1, LRWD1, LSM12, LSM14A, LSM14B, LSM2, LSM3, LSM5, LSM6, LSM7, LSP1, LTN1, LTV1, LUC7L2, LUZP1, LYAR, LYPLA2, LZTFL1, MACF1, MACROH2A1, MAGEA1, MAGEA4, MAGEC1, MAGED2, MAGOH, MAGT1, MAIP1, MAP1B, MAP1S, MAP2K2, MAP3K7, MAP4, MAP4K1, MAP4K2, MAP4K4, MAP7D3, MAPK1, MAPKAP1, MAPRE1, MAPT, MASTL, MAT2A, MATR3, MAVS, MBD2, MBD3, MBNL1, MBNL2, MBOAT7, MCCC1, MCCC2, MCM2, MCM3, MCM3AP, MCM4, MCM5, MCM6, MCM7, MCRIP1, MCRIP2, MCTS1, MDH1, MDH2, MED14, MED15, MED17, MED4, MED8, MEF2D, MEPCE, METTL1, METTL3, MFAP1, MGA, MGMT, MGST1, MICOS13, MID1IP1, MIDEAS, MIER1, MIF, MINK1, MIS12, MITF, MKI67, MKLN1, MLH1, MOB1B, MOB4, MORC2, MPHOSPH10, MPST, MPV17, MRE11, MRNIP, MRPS11, MRPS12, MRPS15, MRPS17, MRPS2, MRPS23, MRPS26, MRPS28, MRPS34, MRTFB, MRTO4, MSH2, MSH3, MSH6, MSN, MSTO1, MT-ATP6, MT-ATP8, MT-CO2, MTA1, MTA2, MTAP, MTDH, MTHFD1, MTMR12, MTPN, MTREX, MTX1, MYBBP1A, MYCBP2, MYG1, MYH10, MYH9, MYL12B, MYL6, MYO1D, MYO1E, MYO5A, MYO6, MYO9B, MYSM1, NAA10, NAA15, NAA50, NACA, NAE1, NAMPT, NANP, NANS, NAP1L1, NAP1L4, NAPG, NARS1, NASP, NAT10, NBAS, NBN, NCAPD2, NCAPG, NCAPG2, NCAPH, NCBP1, NCBP2, NCK1, NCK2, NCKAP1, NCKAP1L, NCLN, NCOR1, NCOR2, NDRG1, NDRG3, NDUFA2, NDUFA9, NDUFB5, NDUFS1, NDUFS2, NDUFS6, NECAP2, NECTIN1, NEDD1, NEDD8, NEK9, NELFA, NELFB, NELFE, NF2, NFATC2, NFIA, NFIC, NFKB1, NFKB2, NGLY1, NHERF1, NHLRC2, NHP2, NIBAN1, NIBAN2, NIFK, NIPBL, NIPSNAP2, NKRF, NLRP2, NME1, NME2, NMT1, NNT, NOAZFP, NOB1, NOC2L, NOC4L, NOL11, NOL6, NOLC1, NOM1, NONO, NOP14, NOP2, NOP53, NOP56, NOP58, NOSIP, NPLOC4, NPM1, NPM3, NR2C2, NR3C1, NRBF2, NSD2, NSF, NSFL1C, NSL1, NSRP1, NSUN2, NSUN5, NT5C2, NT5DC1, NTPCR, NUCKS1, NUCLEOLIN, NUDC, NUDCD1, NUDCD2, NUDT21, NUDT5, NUFIP2, NUP107, NUP153, NUP188, NUP205, NUP214, NUP37, NUP50, NUP62, NUP88, NUP93, NUP98, NUSAP1, NXF1, NXN, OBI1, OGA, OGDH, OGFR, OGT, OLA1, OPA1, OPTN, OR1L3, ORC2, ORC3, ORC5, OSBP, OSBPL3, OSBPL8, OSBPL9, OSTF1, OXCT1, OXSR1, P4HA1, P4HB, PA2G4, PABIR1, PABPC1, PABPC4, PABPN1, PACS1, PACSIN2, PAF1, PAFAH1B1, PAGE5, PAICS, PAK1, PAK1IP1, PAK2, PALD1, PALLD, PALM2AKAP2, PAN2, PANK4, PAPOLA, PARG, PARK7, PARN, PARP1, PARVB, PAXBP1, PBK, PC, PCBP1, PCBP2, PCCA, PCCB, PCF11, PCGF6, PCID2, PCMT1, PCNA, PCNP, PCYT1A, PDAP1, PDCD4, PDCD5, PDCL3, PDHA1, PDHB, PDIA3, PDIA4, PDIA6, PDK1, PDLIM1, PDLIM5, PDRG1, PDS5A, PDS5B, PDXDC1, PEAK1, PEBP1, PES1, PFAS, PFDN1, PFDN2, PFDN4, PFDN5, PFDN6, PFKL, PFKM, PFKP, PFN1, PGAM1, PGAM5, PGD, PGK1, PGM3, PGRMC1, PHACTR4, PHAF1, PHAX, PHB1, PHB2, PHF3, PHF5A, PHF8, PHGDH, PHKB, PHRF1, PIAS1, PIAS2, PIAS3, PICALM, PIH1D1, PIK3C3, PIK3R1, PIN1, PIN4, PINX1, PIP4K2A, PITPNB, PKM, PKP2, PLAA, PLEC, PLEK, PLIN3, PLOD3, PLPBP, PLRG1, PLS3, PMF1, PML, PMM2, PMS1, PMS2, PNISR, PNN, PNP, POGZ, POLA1, POLD1, POLD2, POLD3, POLDIP3, POLI, POLR1C, POLR1E, POLR1G, POLR2A, POLR2B, POLR2C, POLR2E, POLR2H, POLR2I, POLR2L, POLR3A, POLR3B, POLR3C, POLR3E, POP1, POP4, POP7, PORCN, PPA1, PPA2, PPAT, PPFIA1, PPHLN1, PPIA, PPIB, PPID, PPIE, PPIG, PPIL1, PPIL4, PPIP5K2, PPM1A, PPM1B, PPM1G, PPP1CA, PPP1CB, PPP1CC, PPP1R10, PPP1R11, PPP1R12A, PPP1R12C, PPP1R13B, PPP1R13L, PPP1R14B, PPP1R18, PPP1R2, PPP1R2C, PPP1R7, PPP1R8, PPP1R9B, PPP2R1A, PPP2R2A, PPP4C, PPP4R2, PPP4R3A, PPP6C, PPP6R2, PPP6R3, PQBP1, PRCC, PRDM1, PRDX1, PRDX2, PRDX3, PRDX4, PRDX5, PRDX6, PREB, PRIM1, PRKACA, PRKACB, PRKAR1A, PRKAR2A, PRKCSH, PRKDC, PRKRA, PRMT1, PRMT5, PRMT7, PRP4K, PRPF19, PRPF3, PRPF31, PRPF38A, PRPF4, PRPF40A, PRPF6, PRPF8, PRPS1, PRRC1, PRRC2A, PRRC2B, PRRC2C, PRUNE1, PSAT1, PSMA1, PSMA2, PSMA3, PSMA4, PSMA6, PSMA7, PSMB1, PSMB2, PSMB5, PSMB6, PSMB7, PSMB8, PSMC1, PSMC2, PSMC3, PSMC4, PSMC5, PSMC6, PSMD1, PSMD10, PSMD11, PSMD12, PSMD13, PSMD14, PSMD2, PSMD3, PSMD4, PSMD5, PSMD6, PSMD7, PSMD8, PSME1, PSME2, PSME3, PSME3IP1, PSMG1, PSMG2, PSPC1, PTAR1, PTBP1, PTDSS1, PTGES3, PTK2B, PTMA, PTMS, PTPN1, PTPN11, PTPN12, PTPN2, PTPN23, PTPN7, PUF60, PUM1, PUM2, PUS7, PVALB, PWP1, PWP2, PYCR1, PYCR2, PYGB, PYGL, PYM1, QPRT, QRICH1, RAB10, RAB11FIP1, RAB11FIP5, RAB15, RAB1A, RAB27A, RAB33B, RAB35, RAB3GAP1, RAB3GAP2, RAB6B, RAB7A, RABEP1, RABEP2, RABGAP1, RABGAP1L, RABL6, RAC1, RAC2, RACGAP1, RACK1, RAD21, RAD23A, RAD50, RAE1, RAF1, RALA, RALBP1, RALY, RAN, RANBP1, RANBP2, RANBP3, RANBP9, RANGAP1, RAP1B, RAPGEF6, RARS1, RASA2, RASAL1, RASAL3, RASSF5, RAVER1, RB1, RBBP4, RBBP5, RBBP6, RBBP7, RBIS, RBL2, RBM10, RBM12, RBM14, RBM17, RBM22, RBM25, RBM26, RBM27, RBM28, RBM33, RBM39, RBM4, RBM4B, RBM5, RBM6, RBM8A, RBMX, RCC2, RCN2, RCSD1, RECQL, REEP4, RELA, REPIN1, REPS1, REXO4, RFC2, RFC4, RFX5, RHOA, RIC8A, RICTOR, RIDA, RIF1, RING1, RIOK1, RIOX2, RMND5A, RMP64, RNASEH2A, RNASEH2B, RNF10, RNF113A, RNF2, RNF20, RNF40, RNH1, RNMT, RNPS1, RO60, ROBO1, RP9, RPA1, RPA2, RPA3, RPAP1, RPAP3, RPL10, RPL10A, RPL11, RPL12, RPL13, RPL13A, RPL14, RPL15, RPL17, RPL18, RPL18A, RPL19, RPL21, RPL22, RPL23, RPL23A, RPL24, RPL26, RPL27, RPL27A, RPL28, RPL29, RPL3, RPL30, RPL31, RPL32, RPL34, RPL35, RPL35A, RPL36, RPL36A, RPL37, RPL37A, RPL38, RPL4, RPL5, RPL6, RPL7, RPL7A, RPL8, RPL9, RPLP0, RPLP1, RPLP2, RPN1, RPN2, RPP30, RPP38, RPRD1B, RPRD2, RPS10, RPS11, RPS12, RPS13, RPS14, RPS15, RPS15A, RPS16, RPS17, RPS18, RPS19, RPS2, RPS20, RPS21, RPS23, RPS24, RPS25, RPS26, RPS27, RPS27A, RPS27L, RPS28, RPS3, RPS3A, RPS4X, RPS5, RPS6, RPS6KA1, RPS6KA5, RPS6KB1, RPS7, RPS8, RPS9, RPSA, RRAGB, RRAGC, RRBP1, RRM2, RRP12, RRP15, RRP1B, RRP9, RSBN1L, RSL1D1, RSRC1, RSRC2, RSU1, RTCB, RTF1, RTF2, RTN4, RTRAF, RUFY1, RUNX1, RUVBL1, RUVBL2, RWDD1, RWDD4, S100A11, S100A6, SAE1, SAFB, SAFB2, SAMD9, SAMHD1, SAP130, SAP18, SAP30BP, SARNP, SART1, SART3, SBNO1, SBSN, SCAF11, SCAMP1, SCAMP2, SCAMP3, SCFD1, SCLT1, SCPEP1, SCRIB, SCYL1, SDAD1, SDE2, SDF4, SDHA, SEC13, SEC16A, SEC22B, SEC23B, SEC23IP, SEC24A, SEC31A, SEC61A1, SEH1L, SELENOH, SENP1, SEPTIN11, SEPTIN2, SEPTIN3, SEPTIN6, SEPTIN7, SEPTIN9, SERBP1, SERPINH1, SET, SETD2, SETMAR, SETX, SF1, SF3A1, SF3A2, SF3A3, SF3B1, SF3B2, SF3B3, SF3B4, SF3B5, SF3B6, SFPQ, SFSWAP, SFXN1, SFXN4, SGF29, SH3GL1, SH3GL2, SH3GLB2, SH3KBP1, SH3PXD2B, SHANK2, SHC1, SHCBP1, SHMT1, SHMT2, SHOC2, SHTN1, SIN3A, SIPA1, SKA1, SKA2, SKA3, SKIC2, SKIC3, SKIC8, SKP1, SLAIN2, SLC12A4, SLC12A7, SLC16A1, SLC16A3, SLC1A5, SLC25A1, SLC25A10, SLC25A11, SLC25A12, SLC25A15, SLC25A20, SLC25A22, SLC25A3, SLC25A4, SLC25A5, SLC25A6, SLC29A1, SLC2A1, SLC2A3, SLC30A6, SLC35F6, SLC39A7, SLC3A2, SLC4A1AP, SLC4A7, SLC7A5, SLK, SLU7, SMAP1, SMAP2, SMARCA2, SMARCA4, SMARCA5, SMARCAD1, SMARCAL1, SMARCB1, SMARCC1, SMARCC2, SMARCD2, SMARCE1, SMC1A, SMC1B, SMC2, SMC3, SMC4, SMC6, SMCHD1, SMCR8, SMG5, SMG7, SMG8, SMN1, SNAP29, SNAPIN, SND1, SNRNP200, SNRNP40, SNRNP70, SNRPA, SNRPA1, SNRPB, SNRPB2, SNRPD1, SNRPD2, SNRPD3, SNRPE, SNRPG, SNU13, SNW1, SNX1, SNX16, SNX18, SNX19, SNX2, SNX27, SNX3, SNX5, SNX6, SNX9, SON, SPAG7, SPAG9, SPAST, SPATS2L, SPC24, SPCS1, SPCS2, SPCS3, SPECC1, SPICE1, SPTAN1, SPTBN1, SQSTM1, SREK1, SRM, SRP14, SRP19, SRP54, SRP68, SRP72, SRP9, SRPK1, SRPK3, SRPRA, SRPRB, SRRM1, SRRM2, SRRT, SRSF1, SRSF10, SRSF11, SRSF3, SRSF5, SRSF6, SRSF7, SS18, SSB, SSBP1, SSR3, SSR4, SSRP1, ST7L, STAG2, STAM, STAM2, STAT1, STAT2, STAT3, STAU1, STBD1, STEEP1, STIM1, STIP1, STK10, STK24, STK25, STK4, STMN1, STRAP, STRBP, STRN, STRN3, STRN4, STT3B, STUB1, STX4, STX5, STXBP5, SUB1, SUCLG1, SUGP1, SUGP2, SUGT1, SUMO1, SUMO4, SUN2, SUPT16H, SUPT5H, SUPT6H, SURF4, SYAP1, SYNCRIP, SYNGR2, SYNJ1, SYNRG, TAB1, TADA1, TADA3, TAF10, TAF15, TAF1L, TAF4, TAF5, TAF5L, TAF6, TAF7, TAF9, TAGLN2, TALDO1, TANC1, TAPBP, TARDBP, TARS1, TARS2, TASOR, TBC1D10B, TBC1D15, TBC1D4, TBC1D5, TBCA, TBCB, TBCE, TBK1, TBL1XR1, TBL2, TBPL1, TCEA1, TCERG1, TCOF1, TCP1, TDRKH, TECR, TERF2, TERF2IP, TES, TEX264, TFIP11, TFRC, THEMIS, THEMIS2, THOC2, THOC3, THOC5, THRAP3, THUMPD1, TIAL1, TIGAR, TIMELESS, TIMM23, TIMM50, TIPRL, TJP1, TJP2, TJP3, TK1, TKT, TLE1, TLE3, TLN1, TMA7, TMCC3, TMED10, TMEM263, TMEM33, TMOD2, TMOD3, TMPO, TMSB4X, TMT1A, TMX1, TNPO1, TNRC6B, TNS3, TOLLIP, TOMM22, TOMM34, TOMM40, TOMM70, TOP1, TOP1MT, TOP2A, TOP2B, TOPBP1, TOX4, TP53, TPD52, TPD52L2, TPI1, TPM2, TPM3, TPM4, TPR, TPRN, TPT1, TPX2, TRA2B, TRAF3IP3, TRAM1, TRAP1, TRAPPC11, TRAPPC2L, TRAPPC3, TRAPPC5, TRAPPC8, TRAPPC9, TRIM25, TRIM27, TRIM28, TRIO, TRIP10, TRIP13, TRIP4, TRIR, TRMT1, TRMT112, TRMT6, TRMT61A, TRRAP, TRUB1, TSC22D4, TSG101, TSLIG3A, TSLIG3B, TSN, TSNAX, TSPO, TSR1, TSSC4, TTC1, TTC39A, TTF2, TTK, TTLL12, TUBA1C, TUBA4A, TUBB, TUBB2B, TUBB4B, TUBG1, TUFM, TUT7, TWF2, TXLNA, TXLNG, TXN, TXNDC17, TXNDC5, TXNDC9, TXNL1, TXNL4A, TXNRD1, TYMP, U2AF1, U2AF2, U2SURP, UAP1, UBA1, UBA2, UBA3, UBA5, UBA52, UBA6, UBAP2, UBAP2L, UBE2E2, UBE2G1, UBE2I, UBE2J1, UBE2L5, UBE2M, UBE2NL, UBE2O, UBE2V1, UBFD1, UBP1, UBR1, UBR5, UBTF, UBXN4, UCHL1, UCHL5, UCK2, UFD1, UFL1, UNC45A, UPF1, UPF2, UQCRB, UQCRC1, UQCRC2, URI1, USO1, USP10, USP14, USP15, USP16, USP25, USP3, USP39, USP47, USP48, USP5, USP7, USP8, UTP14A, UTP15, UTP18, UTP25, UTP3, VAPA, VAPB, VARS1, VASP, VAV1, VBP1, VCP, VCPIP1, VDAC1, VDAC2, VDAC3, VIM, VIPAS39, VKORC1, VPS13C, VPS33B, VPS41, VPS45, VPS4B, VPS51, VPS53, WAPL, WARS1, WAS, WASF2, WASHC2A, WASHC3, WASHC4, WASHC5, WBP11, WDCP, WDHD1, WDR1, WDR11, WDR12, WDR18, WDR26, WDR3, WDR33, WDR36, WDR43, WDR44, WDR45, WDR5, WDR55, WDR70, WDR75, WDR77, WDR82, WDR83, WIPI1, WIPI2, WRNIP1, XAB2, XPO1, XPO6, XPO7, XPOT, XRCC1, XRCC4, XRCC5, XRCC6, XRN1, XRN2, YARS1, YBX1, YBX3, YJU2, YKT6, YLPM1, YPEL5, YTHDF1, YTHDF2, YWHAB, YWHAE, YWHAG, YWHAH, YWHAQ, YWHAZ, YY1, ZBP1, ZBTB1, ZC2HC1A, ZC3H11A, ZC3H14, ZC3H15, ZC3H18, ZC3H4, ZC3H7A, ZC3HAV1, ZCCHC8, ZCRB1, ZFC3H1, ZFYVE16, ZGPAT, ZKSCAN8, ZMAT2, ZMIZ1, ZMYND8, ZNF207, ZNF451, ZNF598, ZNF622, ZNF638, ZNF687, ZNF830, ZNRD2, ZRANB2, ZWILCH, ZYX

Column: bcd-26-0028_supplementary_table_3_suppst3.xlsx-Sheet1-Supplementary_Table_3_BioID2-KRAS_G12D_with_T148A_vs_T148D_mutations_expressed_in_XG7_MM_cell_lines
Genes (1231): AAK1, AARS1, AARSD1, ABCC1, ABCF1, ABI1, ABRAXAS2, ABT1, ACACA, ACACB, ACBD5, ACIN1, ACLY, ACTB, ACTL6A, ACTR1A, ACTR2, ACTR3, ADAR, ADD1, ADD3, ADNP, AFDN, AFTPH, AGO2, AGTPBP1, AHCYL1, AHNAK, AIMP1, AIMP2, AKAP1, AKAP8, AKAP8L, ALDOA, ALYREF, AMPD1, AMPD2, ANKRD28, ANXA2, ANXA6, AP2A1, AP2A2, AP2B1, AP2M1, AP3B1, AP3D1, AP3M1, AP3S1, APOBEC3C, APOBEC3D, AQR, ARCN1, ARF3, ARFGAP2, ARFGAP3, ARGLU1, ARHGAP30, ARHGEF1, ARHGEF11, ARHGEF12, ARHGEF2, ARHGEF7, ARID3A, ARID3B, ARPC2, ARPC4, ASCC3, ASDURF, ASPSCR1, ATAD3A, ATAD3B, ATG3, ATP13A3, ATP1A1, ATP2A2, ATP5F1A, ATP5F1B, ATP5F1C, ATP5F1D, ATP6V1A, ATP6V1B2, ATP7A, ATXN2, ATXN2L, BABAM1, BABAM2, BCAP31, BCAS2, BCLAF1, BCR, BET1L, BICD2, BIRC6, BLOC1S1, BOLA2, BSG, BTF3, BTF3L4, BUB3, BUD13, C1QBP, C2CD5, CACTIN, CACYBP, CAD, CALM3, CAMK2D, CAMSAP1, CANX, CAP1, CAPZA1, CAPZA2, CAPZB, CARD11, CARS1, CASP3, CASP8, CAST, CBL, CBS, CBX1, CBX3, CBX5, CC2D1A, CCAR1, CCAR2, CCDC12, CCDC50, CCDC6, CCM2, CCNK, CCNT1, CCT2, CCT3, CCT4, CCT5, CCT6A, CCT7, CCT8, CD2AP, CD2BP2, CD44, CDC37, CDC42BPA, CDC5L, CDC73, CDK11A, CDK2, CDK5, CDK9, CDKN2AIP, CDV3, CELF1, CEP170, CFAP20, CFDP1, CFL1, CGN, CHAMP1, CHD4, CHD7, CHEK2, CHERP, CHMP4B, CHP1, CHTOP, CIAPIN1, CISD1, CKAP4, CKAP5, CLINT1, CLIP1, CLMN, CLNS1A, CMTR1, CNN2, CNOT1, CNOT11, CNOT12, CNOT3, CNOT9, CNTNAP4, COLGALT2, COPA, COPB1, COPB2, COPE, COPG1, COPG2, COPS8, COPS9, COPZ1, CORO1A, CORO1C, COXFA4, CPSF1, CPSF2, CPSF3, CPSF6, CPSF7, CREB1, CRKL, CRNKL1, CSDE1, CSNK2A1, CSNK2A2, CSNK2B, CSRP1, CSTF1, CSTF2T, CTAG1A, CTNNBL1, CTTN, CUL5, CUTC, CWC15, CWC22, CYBC1, CYFIP2, CYRIA, CZIB, DARS1, DBN1, DBNL, DBT, DCP1B, DCTN2, DDB1, DDOST, DDX1, DDX17, DDX23, DDX39A, DDX3X, DDX42, DDX46, DDX5, DDX6, DENND11, DENND2C, DENND4C, DERL2, DGCR8, DHX15, DHX29, DHX38, DHX9, DIAPH1, DIDO1, DIP2B, DLD, DLST, DMXL1, DNAAF10, DNAJA2, DNAJB1, DNAJB11, DNAJB4, DNAJC1, DNAJC17, DNAJC9, DNM1L, DNM2, DOCK1, DOCK10, DOCK8, DOK2, DPY30, DPYSL2, DRG1, DRG2, DSP, DSTN, DUT, DVL2, DVL3, DYNLL1, DYNLL2, ECH1, ECPAS, EDC4, EEF1A1, EEF1B2, EEF1D, EEF1G, EEF2, EFHD2, EFTUD2, EHD1, EIF2B3, EIF2S1, EIF2S3, EIF3A, EIF3B, EIF3C, EIF3CL, EIF3D, EIF3E, EIF3F, EIF3G, EIF3I, EIF3J, EIF3K, EIF3L, EIF4A1, EIF4A3, EIF4B, EIF4G1, EIF4G2, EIF4G3, EIF4H, EIF5A, EIF5B, ELAVL1, ELOC, ELP1, ELP3, EMC8, EMD, EML2, EML4, ENO1, ENSA, EPB41, EPB41L2, EPB41L3, EPRS1, EPS15, ERBIN, ERCC3, ERCC5, ERGIC1, ERH, ERP44, ESYT1, ESYT2, EVI2B, EWSR1, EXOSC1, EXOSC10, EXOSC2, EXOSC3, EXOSC4, EXOSC5, EXOSC6, EXOSC7, EXOSC8, EXOSC9, EZR, FAM114A2, FAM120A, FARSA, FARSB, FASN, FAU, FBL, FCHSD2, FEN1, FHL1, FHOD1, FIP1L1, FKBP3, FKBP5, FLAD1, FLII, FLNA, FLOT1, FMNL1, FNBP4, FOXK1, FUBP1, FUBP3, FUS, FXR1, G3BP1, G6PD, GAB1, GABPA, GALK1, GAPDH, GAPVD1, GARS1, GART, GATAD2A, GATAD2B, GCN1, GEMIN5, GFPT1, GIGYF2, GIT1, GLUD1, GMEB1, GMEB2, GNAT3, GNE, GNL3, GNPDA2, GOLGA5, GOSR1, GPATCH1, GPATCH11, GPR158, GPRIN1, GPS1, GRB2, GRK6, GTF2E2, GTF2F1, GTF2F2, GTF2I, GTF3C5, GTPBP1, GYG1, H1-4, H1-5, H2AC14, H2AC20, H2BC18, H2BC21, H3-3A, H3-7, H3C1, H3C15, H4C1, HAUS3, HAUS4, HAUS6, HAUS8, HBS1L, HCFC1, HCLS1, HDAC1, HDAC2, HDAC3, HDGF, HDLBP, HEXIM1, HFE, HGS, HIRIP3, HIVEP2, HLCS, HMOX2, HNRNPA0, HNRNPA1, HNRNPA2B1, HNRNPA3, HNRNPAB, HNRNPC, HNRNPD, HNRNPDL, HNRNPF, HNRNPH1, HNRNPH3, HNRNPK, HNRNPL, HNRNPM, HNRNPR, HNRNPU, HNRNPUL1, HNRNPUL2, HP1BP3, HSP90AA1, HSP90AB1, HSP90B1, HSPA1B, HSPA4, HSPA5, HSPA6, HSPA8, HSPA9, HSPB1, HSPD1, HSPE1, HSPH1, IARS1, IFI16, IGF2R, IK, IKZF1, IKZF3, ILF2, ILF3, ILKAP, IMMT, INPP5D, INPPL1, INTS1, INTS13, IQGAP1, IQGAP2, IRAG2, IRF4, IST1, ISY1, ITGB1, ITIH2, ITSN2, IWS1, JPT1, KARS1, KDM1A, KHDRBS1, KHSRP, KIDINS220, KIF13B, KIF21B, KIF23, KIF2A, KIF2C, KIF5B, KLC1, KLC4, KPNA1, KPNA6, KRAS, LARP1, LARP7, LARS1, LASP1, LBR, LCP1, LDHA, LDHB, LEMD3, LGALS1, LIMA1, LIMD1, LIN54, LIN9, LMNA, LPIN1, LRBA, LRRFIP1, LSM12, LSM14A, LSM14B, LSM5, LSP1, LTV1, LUC7L2, LZTFL1, MAGEA1, MAGED2, MAGOH, MAIP1, MAP1B, MAP4, MAP7D3, MAPK1, MAPRE1, MATR3, MAVS, MBNL2, MCCC1, MCCC2, MCM3, MCM3AP, MCM4, MCM5, MCM6, MCM7, MCRIP2, MCTS1, MEF2D, MFAP1, MFF, MGA, MINK1, MIOS, MKI67, MLH1, MORC2, MORF4L1, MPHOSPH6, MRE11, MRPL39, MRPS28, MSH2, MSH6, MSN, MSTO1, MTA2, MTA3, MTAP, MTDH, MTM1, MTMR10, MTREX, MYBBP1A, MYCBP, MYH10, MYH14, MYH9, MYL12B, MYL6, MYO6, MYO9B, NACA, NANP, NANS, NAP1L1, NAP1L4, NAPG, NARS1, NASP, NBN, NCAPH, NCBP1, NCBP2, NCKAP1, NCOR1, NECTIN1, NEK9, NELFA, NFATC2, NFKB1, NHERF1, NIBAN1, NKRF, NME1, NMT1, NOC4L, NOLC1, NONO, NPM1, NPM3, NRBF2, NRBP1, NSD2, NSF, NSFL1C, NSRP1, NUCLEOLIN, NUDC, NUDCD2, NUDT5, NUFIP2, NUP153, NUP214, NUP50, NUP54, NUP62, NUP88, NUP98, OGA, OGDH, OGT, ORC2, OSBP, OSBPL8, OSBPL9, OXA1L, P4HA1, P4HB, PAAF1, PABPC1, PABPC4, PAF1, PAICS, PAK2, PALD1, PALM2AKAP2, PARP1, PAXBP1, PC, PCBP1, PCBP2, PCCA, PCCB, PCF11, PCID2, PCMT1, PCNA, PCNP, PCYT1A, PDAP1, PDHA1, PDHB, PDIA3, PDLIM1, PDLIM5, PDS5A, PEBP1, PFAS, PFDN1, PFDN2, PFDN4, PFDN6, PFKL, PFKP, PGAM1, PGAM4, PGAM5, PGM3, PHAX, PHB1, PHB2, PHC3, PHF5A, PHGDH, PHRF1, PI4KA, PIK3C3, PKM, PLAA, PLEKHA5, PLIN3, PLOD3, PLRG1, PNISR, PNN, POGZ, POLA1, POLD1, POLD2, POLD3, POLR2A, POLR2B, POLR2E, POLR2I, PPAT, PPFIA1, PPFIBP2, PPIA, PPIE, PPIG, PPIL1, PPIL4, PPM1A, PPM1G, PPP1CB, PPP1R10, PPP1R12A, PPP1R18, PPP1R2, PPP2R2A, PPP4R3A, PPP6C, PRCC, PRDM1, PRDX1, PRDX2, PRDX6, PREB, PRKACA, PRKAR1A, PRKAR2A, PRKDC, PRMT5, PRP4K, PRPF19, PRPF3, PRPF31, PRPF38A, PRPF4, PRPF40A, PRPF6, PRPF8, PRPS1, PRPSAP2, PRRC2A, PRRC2C, PSMA1, PSMA2, PSMA3, PSMA4, PSMA5, PSMA6, PSMA7, PSMB4, PSMB8, PSMC1, PSMC2, PSMC3, PSMC4, PSMC5, PSMC6, PSMD1, PSMD13, PSMD14, PSMD2, PSMD3, PSMD4, PSMD5, PSMD7, PSMD8, PSMD9, PSME1, PSME3, PSME3IP1, PSPC1, PTDSS1, PTK2B, PTMA, PTPN1, PTPN11, PTPN12, PTPN23, PUF60, PUM1, PXN, PYM1, RAB10, RAB11FIP5, RAB27A, RAB39A, RAB3GAP1, RAB3GAP2, RABL6, RAD50, RAE1, RAF1, RALA, RALY, RAMACL, RAN, RANBP1, RANBP2, RANBP9, RANGAP1, RAP1A, RAPGEF6, RARS1, RASAL3, RBBP4, RBBP6, RBBP7, RBM10, RBM12, RBM14, RBM17, RBM22, RBM25, RBM27, RBM33, RBM39, RBM7, RBM8A, RBMX, RBSN, RCC2, RECQL, RELA, REPS1, RFC1, RFC3, RFC5, RFX5, RIC8A, RICTOR, RNF10, RNF113A, RNF2, RNF40, RNH1, RNPC3, RNPS1, RPA1, RPA2, RPA3, RPAP3, RPL10, RPL10A, RPL12, RPL13, RPL14, RPL15, RPL17, RPL18, RPL18A, RPL19, RPL21, RPL22, RPL23, RPL23A, RPL24, RPL26, RPL27, RPL28, RPL29, RPL3, RPL30, RPL31, RPL34, RPL35, RPL35A, RPL36A, RPL37A, RPL4, RPL5, RPL6, RPL7, RPL7A, RPL8, RPLP0, RPN1, RPN2, RPRD1B, RPRD2, RPS10, RPS11, RPS12, RPS13, RPS14, RPS15, RPS15A, RPS16, RPS17, RPS18, RPS19, RPS2, RPS20, RPS23, RPS24, RPS25, RPS27A, RPS27L, RPS28, RPS3, RPS3A, RPS4X, RPS5, RPS6, RPS7, RPS8, RPS9, RRBP1, RSRC1, RTCB, RTF1, RUFY1, RUVBL1, RUVBL2, SAE1, SAFB, SAMD9, SAP18, SARNP, SART1, SART3, SCAMP1, SCRIB, SCYL1, SDHA, SDHB, SEC13, SEC16A, SEC23B, SEC23IP, SEC24B, SEC31A, SEH1L, SEPTIN11, SEPTIN2, SEPTIN5, SEPTIN6, SEPTIN7, SEPTIN9, SERBP1, SET, SF1, SF3A1, SF3A2, SF3A3, SF3B1, SF3B2, SF3B3, SF3B4, SF3B5, SF3B6, SFPQ, SFSWAP, SH3GL1, SH3KBP1, SH3PXD2B, SHC1, SIN3A, SKA2, SKA3, SKIC8, SKP1, SLC16A1, SLC16A3, SLC1A5, SLC25A10, SLC25A11, SLC25A22, SLC25A3, SLC25A5, SLC25A6, SLC2A1, SLC30A1, SLC30A5, SLC3A2, SLC4A7, SLK, SLU7, SMARCA2, SMARCA4, SMARCA5, SMARCB1, SMARCC2, SMC1A, SMC2, SMC3, SMC4, SMCHD1, SMG7, SMNDC1, SMU1, SNAP23, SNAP29, SND1, SNRNP200, SNRNP40, SNRNP70, SNRPA, SNRPA1, SNRPB, SNRPB2, SNRPD1, SNRPD2, SNRPD3, SNRPE, SNRPF, SNRPG, SNU13, SNW1, SNX18, SNX5, SNX6, SNX9, SPAG9, SPCS3, SPN, SPTAN1, SPTBN1, SQSTM1, SRBD1, SRGAP2, SRP14, SRP54, SRP68, SRP9, SRPK1, SRPRA, SRPRB, SRRM1, SRRM2, SRRT, SRSF1, SRSF10, SRSF11, SRSF3, SRSF4, SRSF6, SRSF7, SSB, SSR4, SSRP1, STAM2, STAU2, STBD1, STIM1, STIP1, STK10, STK4, STMN1, STRAP, STRN, STUB1, STX5, SUB1, SUGP2, SUMO3, SUPT16H, SURF4, SYNCRIP, SYNRG, TAGLN2, TALDO1, TARDBP, TBC1D15, TBC1D5, TBCA, TBCB, TBK1, TBL1XR1, TCEA1, TCERG1, TCOF1, TCP1, TECR, TERF2IP, TES, TFCP2, TFIP11, TFRC, THOC1, THRAP3, TIMM23, TJAP1, TJP1, TJP2, TLN1, TMA7, TMCC3, TMEM109, TMOD3, TMPO, TNRC6B, TPD52L2, TPM1, TPM3, TPM4, TPR, TRA2B, TRAPPC11, TRAPPC2L, TRAPPC3, TRIM25, TRIM28, TRIR, TSLIG3B, TSN, TSNAX, TSR1, TSSC4, TTC1, TUBA1B, TUBB, TUBB4B, TUBG1, TUFM, TUT7, TXLNG, TXN, TXNDC5, TXNDC9, TXNL1, U2AF1, U2AF2, U2SURP, UBA1, UBA5, UBA6, UBAP2, UBAP2L, UBE2M, UBE2O, UBFD1, UBXN4, UGGT1, UPF1, UPF3B, UQCRH, URI1, USO1, USP10, USP14, USP16, USP39, USP5, USP7, VAPA, VARS1, VASP, VBP1, VCP, VDAC1, VDAC2, VIM, VIPAS39, VPS29, VPS33B, VPS50, VPS52, VPS53, WAPL, WARS1, WASHC2A, WASHC3, WASHC4, WASHC5, WBP11, WDCP, WDHD1, WDR11, WDR26, WDR33, WDR37, WDR5, WDR55, WDR70, WDR77, WIPI1, WRNIP1, XAB2, XPO1, XRCC5, XRCC6, XRN1, XRN2, YARS1, YBX1, YLPM1, YTHDF2, YWHAB, YWHAE, YWHAG, YWHAH, YWHAQ, YWHAZ, ZBP1, ZBTB21, ZC3H11A, ZC3H14, ZC3H15, ZC3H18, ZC3H4, ZC3HAV1, ZCCHC8, ZDHHC5, ZGPAT, ZMAT2, ZNF207, ZNF638, ZNF8, ZNRD2, ZRANB2
